Source: Rummagene, which extracts columns of genes from supplementary tables. Genes are given as human symbols even where the study used another organism, and not in the table's order.

Genes (18): AZU1, C8G, CFH, CSF1, ELANE, IL11, IRF4, ITIH1, LGMN, LRG1, LTC4S, MAPK11, NLRP8, PPARA, STAB1, THNSL2, TLR9, TOR2A
Column: pone.0220617.s013.docx-0-Symbol
Caption: **S7 Table**  Summary of selected disease-associated candidate genes with known roles in innate immunity.(DOCX)  Click here for additional data file

Genes (14): APC2, B3GALT6, CFH, DGAT1, DVL1, ERBB4, FGFR3, GPT, GRID1, HAGHL, MMUT, STK11, TNXB, UBE2J2
Column: pone.0220617.s009.xlsx-KEGG-Genes
Caption: **S3 Table**  Gene ontology enrichment analysis of rare candidate CNV-affected genes identified using stringent analysis criteria.(XLSX)  Click here for additional data file

Genes (1672): A4GNT, AANAT, ABCA1, ABCA13, ABCA2, ABCA7, ABCC1, ABCG8, ABHD12, ABHD17C, ABHD18, ABTB1, ACACA, ACADVL, ACAP3, ACD, ACOT11, ACOT7, ACSF3, ACSL6, ADAM15, ADAMTS14, ADAMTS6, ADAMTSL2, ADAMTSL5, ADAP1, ADARB1, ADAT3, ADGRA1, ADGRA3, ADGRB1, ADGRD1, ADGRG7, ADK, ADNP2, ADPRS, ADRA2A, ADRM1, ADSS1, AFAP1, AFDN, AGBL1, AGPAT2, AGRN, AHNAK2, AIP, AIPL1, AK8, AKAP13, AKT1, ALDH1L1, ALKBH4, ALS2CL, ALYREF, AMBRA1, AMFR, AMIGO3, ANAPC11, ANAPC2, ANK1, ANKRD11, ANKRD13D, ANKRD60, ANKRD65, ANKRD9, ANKS1A, ANKS1B, ANTKMT, AOPEP, AP3B1, AP3D1, AP5B1, AP5Z1, APC2, APCDD1, APEH, APLP2, APRT, AQP10, ARC, ARFGEF1, ARFRP1, ARGLU1, ARHGAP39, ARHGAP44, ARHGDIA, ARHGEF1, ARHGEF10, ARHGEF17, ARHGEF18, ARHGEF4, ARHGEF7, ARID1B, ARID3A, ARK2C, ARL6IP4, ARMH1, ARRDC1, ARSF, ASAP1, ASB18, ASIC2, ASL, ASPDH, ASPG, ASPNAT, ASPSCR1, ASXL3, ATG16L2, ATG2A, ATP11A, ATP13A2, ATP1A3, ATP2A3, ATP2B2, ATP5F1D, ATP5ME, ATP5MF-PTCD1, ATP8B2, ATP8B3, ATP9A, ATXN7, AURKAIP1, AXIN1, AZU1, B3GALT6, B4GALNT3, B4GALNT4, BAALC, BAHCC1, BAIAP2, BAMBI, BAP1, BBIP1, BCAR1, BCAR3, BCHE, BCL11A, BCL11B, BCL9L, BHMT, BICD1, BICD2, BIN3, BIRC6, BIRC7, BOK, BOP1, BRAT1, BRD3, BRF1, BRICD5, BRSK1, BRSK2, BSG, BSN, BTBD19, BTBD3, BTNL8, C10orf71, C11orf68, C14orf180, C16orf86, C17orf67, C19orf25, C19orf81, C1QTNF8, C1orf159, C2CD2, C2CD4A, C2orf78, C3orf18, C8G, C8orf82, C9orf72, CA10, CA11, CA6, CAB39L, CABP4, CACNA1G, CACNA1H, CACNA1I, CACNA2D1, CACNA2D2, CACNG7, CACNG8, CACTIN, CADM2, CALML6, CALN1, CAMK1D, CAMKV, CAMSAP1, CAMSAP3, CAND1, CAPN15, CAPZB, CARD14, CARD16, CARD9, CARMIL1, CARMIL2, CARNS1, CASKIN1, CASP8, CASQ2, CASZ1, CATSPER1, CATSPERQ, CBARP, CBLN2, CCAR1, CCAR2, CCDC102A, CCDC106, CCDC154, CCDC171, CCDC183, CCDC200, CCDC28B, CCDC57, CCDC61, CCDC71, CCDC78, CCDC85C, CCDC9, CCNE1, CCNL2, CCSER1, CD244, CD300E, CD7, CD79A, CD81, CD93, CDC14B, CDC34, CDC42BPG, CDC42SE2, CDH11, CDH12, CDH13, CDH15, CDH18, CDH19, CDH2, CDH22, CDH4, CDH7, CDH8, CDHR4, CDHR5, CDK14, CDK2AP2, CDKN2C, CDRT4, CDS2, CDT1, CDYL, CDYL2, CEACAM19, CEBPA, CELF4, CELSR2, CEND1, CENPX, CFAP410, CFAP74, CFD, CFH, CHD3, CHID1, CHIT1, CHLSN, CHODL, CHPT1, CHRM4, CHRNA4, CHTF18, CIAO3, CIMIP2A, CIMIP4, CIMIP7, CIRBP, CKB, CLBA1, CLCN7, CLIC1, CLIC3, CLIC4, CLMN, CLSTN1, CMTM4, CNN2, CNNM3, CNNM4, CNOT2, CNOT3, CNR2, CNTN5, CNTNAP2, COL18A1, COL20A1, COL24A1, COL4A2, COL6A1, COL7A1, COL8A2, COL9A3, COLEC12, COMMD3, COMMD3-BMI1, COQ8A, CORO1B, CORO2B, COX10, COX19, COX6B2, CPE, CPLX1, CPNE4, CPSF1, CPSF4, CPTP, CPXM2, CPZ, CRACR2B, CRB2, CREB3, CRELD2, CRIP1, CRIP2, CROCC, CRTC1, CSF1, CSF2, CSMD1, CSMD3, CST6, CTDP1, CTNNBIP1, CTNND2, CTSB, CTSD, CTSE, CTU1, CTU2, CUTA, CUX1, CWF19L2, CXCR5, CYB561D2, CYC1, CYP26B1, CYP2W1, CYSRT1, D2HGDH, DAB2IP, DACH1, DACT2, DACT3, DAG1, DAGLA, DAOA, DBN1, DCDC2B, DCHS1, DCLK1, DCXR, DDAH2, DDX51, DEAF1, DEFA1, DEFA1B, DENND10, DENND6B, DFFB, DGAT1, DGKD, DGKZ, DHX30, DIP2B, DLG2, DLG4, DLGAP2, DMBT1, DMTN, DNAAF5, DNAAF9, DNAH1, DNAH9, DNAJB12, DNAJB13, DNAJB6, DNAJC3, DNAJC4, DNAJC5, DNASE1L2, DNLZ, DOCK1, DOCK3, DOCK5, DOK6, DPF2, DPF3, DPM1, DPP6, DPP7, DPYSL4, DRAP1, DRD4, DSC2, DSCAM, DSEL, DTNA, DUS1L, DUSP22, DVL1, DYNLT4, DYRK1A, E4F1, EBF3, ECEL1, ECHDC3, ECHS1, ECI1, EDF1, EEF1A2, EEF1D, EEIG1, EFNA2, EFNA3, EFNA4, EFNB2, EGFL7, EHBP1L1, EHD1, EHMT1, EIF2AK1, EIF2B3, EIF2S3, EIF4A3, EIF4E3, EIF4G1, ELAC2, ELANE, ELAVL2, ELAVL3, ELFN1, ELFN2, ELK3, ELL, ELOVL7, EMILIN1, EN1, ENDOG, ENG, ENKD1, ENPP3, ENTPD2, ENTPD8, ENTR1, EPB41L3, EPHA3, EPN1, EPPK1, EPS8L1, EPS8L2, ERBB4, ERFE, ERG, ERICH1, ESPN, ESPNL, EVA1B, EXD3, EXOC3, EXOSC4, EYS, F7, FAAP100, FAAP20, FADS2, FADS3, FAF1, FAM124A, FAM131A, FAM167A, FAM168A, FAM174C, FAM217B, FAM227B, FAM234A, FAM53A, FAM89B, FAR2, FARP2, FASN, FASTKD1, FBLIM1, FBRSL1, FBXL16, FBXL18, FBXL6, FBXO31, FBXO6, FBXW5, FCGBP, FCN3, FERMT3, FGD5, FGF14, FGF17, FGFR3, FGFRL1, FHIT, FIBCD1, FKBP2, FLACC1, FLII, FLNC, FLRT2, FLT1, FLT4, FMNL2, FNDC10, FNDC11, FOXA2, FOXH1, FOXJ3, FOXL2, FOXL2NB, FOXQ1, FPGS, FREY1, FRMD1, FRMD8, FRMPD1, FRMPD2, FSCN2, FSTL3, FSTL5, FTO, FUCA1, FUOM, FZD9, GAA, GABBR1, GABRD, GALM, GALNS, GAMT, GARIN5B, GAS6, GATA5, GATAD2A, GATD1, GBA2, GCGR, GCK, GCOM1, GDF7, GET4, GFER, GFY, GGT1, GIPC3, GIT1, GJC2, GLCE, GLDC, GLI4, GLIS2, GLYCTK, GMPPB, GNAI1, GNAI2, GNAS, GNAT1, GNG13, GNG8, GNPDA1, GPAA1, GPC1, GPC5, GPC6, GPIHBP1, GPM6B, GPR132, GPR137B, GPR139, GPR152, GPR153, GPR17, GPR26, GPS1, GPSM1, GPT, GPX4, GREP1, GRID2IP, GRIK2, GRIK5, GRIN1, GRINA, GRK2, GRM2, GSDMD, GSE1, GSG1L, GSTM5, GUK1, GZMM, HAGHL, HAO1, HCN2, HDAC11, HELZ2, HEMK1, HES1, HES3, HES4, HES5, HEXB, HEYL, HGFAC, HHIPL1, HIC1, HIF3A, HIP1, HIP1R, HIVEP3, HK3, HLA-DPA1, HLA-DQA1, HLA-DQB1, HMCN2, HNRNPUL2, HOMER2, HOXB3, HRAS, HS1BP3, HS6ST1, HS6ST3, HSF1, HSPBP1, HSPG2, HTT, HYAL1, ICOSLG, ID3, ID4, IDUA, IFITM5, IFT140, IGSF9, IKZF2, IL11, IL17C, INAFM1, INF2, ING5, INKA1, INPP4B, INPP5A, INPP5E, INTS1, INTS11, INTS15, INTS3, IP6K1, IPO8, IQCC, IQCE, IQSEC1, IRF4, IRF7, IRS1, IRS2, IRX2, ISG15, ISG20, ISM1, ISOC2, ISYNA1, ITIH1, ITIH3, ITIH4, IZUMO4, JADE2, JAK1, JAKMIP3, JARID2, JAZF1, JMJD7, JMJD7-PLA2G4B, JOSD2, JPH3, KANK1, KAT6B, KBTBD11, KBTBD2, KCNC3, KCNC4, KCND3, KCNG2, KCNIP4, KCNJ15, KCNK9, KCNQ1, KCNT1, KCTD7, KDM4B, KDM4C, KDM5B, KHK, KIF13B, KIF16B, KIF21B, KIF25, KIF9, KIFC2, KIRREL3, KISS1R, KLF12, KLF15, KLF2, KLHDC4, KLHDC8B, KLHL1, KLHL17, KLHL21, KLHL29, KLHL30, KLHL35, KLK1, KLK10, KLK15, KLK5, KLK6, KLK9, KMT2C, KMT5C, KRT83, KYAT1, L3MBTL4, LAMA5, LAMB2, LAMC1, LARGE1, LARGE2, LAT2, LCAT, LCN12, LCN15, LCN8, LCNL1, LCORL, LDB3, LDLRAD2, LENG1, LETM1, LFNG, LGMN, LHX2, LIME1, LIMS2, LINGO3, LLGL1, LLGL2, LMF1, LMF2, LMNTD2, LMO4, LMTK1, LMX1B, LOC728743, LONRF2, LOXL4, LPCAT1, LPCAT2, LRFN4, LRFN5, LRG1, LRMDA, LRP3, LRP8, LRRC14, LRRC24, LRRC26, LRRC45, LRRC4B, LRRC56, LRSAM1, LRWD1, LSM7, LTBP3, LTC4S, LY6G6C, LY6G6D, LYPD2, LZTS3, MACO1, MACROD1, MACROD2, MAD1L1, MAD2L2, MADCAM1, MADD, MAF1, MAFG, MAFK, MAGI2, MAMDC4, MAN1B1, MAN2B2, MAN2C1, MAP1LC3B, MAP2K4, MAP3K11, MAP3K6, MAP4, MAPK11, MAPK12, MAPK8IP1, MAPK8IP2, MAPK8IP3, MAPKAPK3, MAST2, MBNL2, MBOAT7, MC1R, MCAM, MCF2L, MCRIP1, MCTP2, MDGA2, MDK, MED16, MEGF6, MEIS2, MELTF, METRN, MEX3D, MFSD12, MGAT4B, MIB2, MICALL2, MIDN, MIPOL1, MKNK2, MLST8, MMP2, MMP23B, MMRN2, MNMIP1, MNX1, MOB2, MOB3A, MOBP, MON1A, MORN1, MOXD1, MPDZ, MPIG6B, MPND, MPPED1, MPV17, MRGBP, MRGPRF, MRGPRG, MRI1, MROH5, MROH6, MRPL12, MRPL23, MRPL48, MRPS6, MRPS9, MSANTD1, MSANTD3, MSI2, MSLN, MST1R, MTA1, MTERF3, MTG1, MTNR1A, MTO1, MTSS2, MUC16, MUC4, MUC6, MUSTN1, MVP, MXD4, MXRA8, MYADM, MYADML2, MYBPC3, MYL5, MYO16, MYO1G, MYO5B, MYO7B, MYRF, MYT1, MYZAP, NAA38, NACC2, NADK, NALCN, NALF1, NANOS1, NAPRT, NAPSA, NAT14, NAV3, NBEA, NBEAL2, NCAM2, NCAPH2, NCK2, NCKAP1L, NCOA6, NCOA7, NCOR1, NDOR1, NDST3, NDUFS8, NDUFV1, NEIL1, NEK6, NELFB, NELFCD, NEO1, NETO1, NFIC, NFIX, NHERF2, NHLRC4, NIBAN2, NISCH, NKAIN2, NKAIN4, NKX6-2, NKX6-3, NLGN2, NLRP8, NME8, NOC2L, NOC4L, NOL4, NOL6, NOTCH1, NOTCH3, NOTUM, NOVA2, NOXA1, NOXO1, NPAS3, NPB, NPDC1, NPEPL1, NPM2, NPRL2, NPW, NPY4R, NPY4R2, NR5A1, NRARP, NRBP2, NRDE2, NRG3, NRXN2, NRXN3, NSMF, NT5DC2, NTHL1, NTNG2, NTRK3, NUDT14, NUDT22, NUDT3, NUDT8, OBSCN, OFD1, OGFOD2, OLFM1, OMA1, ONECUT3, OPLAH, OPN1LW, OPN4, OR1N2, OR52N4, ORAI2, OSBP2, OSBPL5, OTOG, OTUD7A, OVCH1, OVOL1, P4HA2, P4HB, P4HTM, PACS2, PAK2, PAK5, PALLD, PANK4, PANO1, PANX2, PAOX, PAPPA, PARD3, PARD6A, PARP10, PARVB, PAX5, PAXX, PC, PCDH17, PCDH9, PCNX1, PCNX3, PCSK4, PCSK6, PCYT2, PDE1B, PDE6B, PDE9A, PDGFA, PDGFRB, PDIA2, PDZRN3, PELI2, PELI3, PEPD, PERM1, PEX10, PEX11G, PEX14, PEX16, PFKL, PGA5, PGGHG, PGP, PHACTR3, PHF1, PHF10, PHF13, PHF21B, PHLDA2, PHOSPHO2-KLHL23, PHPT1, PHRF1, PI16, PIDD1, PIEZO1, PIGG, PIGQ, PIM3, PIP5K1C, PITPNM1, PITPNM2, PKD1, PKD2L1, PKHD1, PKMYT1, PKN3, PKP1, PKP3, PLA2G10, PLA2G4B, PLA2G4C, PLAU, PLCB1, PLCB3, PLCB4, PLCH2, PLEC, PLEKHA7, PLEKHG5, PLEKHM2, PLEKHN1, PLK3, PLK5, PLPPR3, PLXNA1, PLXNB1, PLXNB2, PLXND1, PMEPA1, PMPCA, PNPLA2, PNPLA7, PODXL2, POLN, POLRMT, PPARA, PPARGC1A, PPIA, PPP1CA, PPP1R12B, PPP1R12C, PPP1R14B, PPP1R16A, PPP1R27, PPP1R3D, PPP5C, PPP6R1, PPP6R2, PRAMEF12, PRAP1, PRDM10, PRDM11, PRDM15, PRDM16, PRH1, PRH1-TAS2R14, PRKAG2, PRKAR1B, PRKCA, PRKCB, PRKCG, PRKCI, PRKCZ, PRKD1, PRKG1, PRKN, PROB1, PRPF31, PRR35, PRR7, PRSS50, PRTN3, PSMD6, PSTPIP1, PTBP1, PTCD1, PTCH1, PTGES2, PTGR3, PTK2B, PTMA, PTP4A3, PTPN14, PTPN23, PTPRCAP, PTPRG, PTPRM, PTPRN2, PTPRS, PTPRT, PUF60, PURG, PUSL1, PVR, PWWP2B, PXDN, PYCR1, PYGB, PYGO1, QRFPR, QRICH1, QSOX1, QSOX2, R3HDM4, RAB11FIP3, RAB12, RAB3IL1, RAB40C, RAB6B, RABL6, RAC3, RAD51B, RAD51C, RAD9A, RADIL, RAI1, RALGAPA2, RALGDS, RALYL, RAPGEF2, RASAL3, RASSF1, RASSF7, RBBP8NL, RBFOX1, RBFOX3, RBM33, RCC2, RCE1, RDH13, RECQL4, REEP6, RELT, RER1, REXO1, RFFL, RFLNA, RFNG, RGS12, RGS19, RHBDF1, RHBDF2, RIC8B, RIMBP2, RIMS1, RIT2, RNF123, RNF126, RNF166, RNF208, RNF216, RNF223, RNF224, RNPEPL1, ROBO1, RORA, RPH3AL, RPLP2, RPS10-NUDT3, RPS6KB2, RPSA2, RPTOR, RPUSD1, RRM2, RSRP1, RTEL1, RTL1, RUFY1, RXRA, SACK1F, SAMD10, SAMD11, SAMD4B, SANBR, SAPCD2, SARDH, SBF1, SBNO2, SCAF4, SCAF8, SCAMP4, SCAP, SCART1, SCIN, SCNN1D, SCO1, SCRIB, SCRT1, SCT, SCYL1, SDF4, SDK2, SEC16A, SECTM1, SELENOO, SEMA3B, SEMA3F, SEMA6B, SEMA6D, SERPINB8, SESN1, SESTD1, SETBP1, SFMBT1, SFTPD, SGIP1, SGK1, SGMS1, SGO1, SH2B2, SH2D5, SH3BP2, SH3BP4, SH3GL1, SH3PXD2A, SH3PXD2B, SH3TC1, SHANK1, SHANK2, SHANK3, SHARPIN, SHISA6, SHISA7, SHOC2, SHROOM1, SIGIRR, SIGLEC5, SIPA1, SIRPB1, SIRT7, SKI, SLC12A4, SLC12A7, SLC15A3, SLC15A4, SLC16A3, SLC17A7, SLC19A1, SLC22A12, SLC22A23, SLC23A2, SLC24A3, SLC25A10, SLC25A21, SLC25A22, SLC25A25, SLC25A34, SLC25A45, SLC26A1, SLC26A9, SLC2A4RG, SLC2A5, SLC2A7, SLC2A9, SLC33A2, SLC34A3, SLC37A1, SLC38A10, SLC38A3, SLC39A13, SLC39A4, SLC41A3, SLC49A3, SLC52A2, SLC5A3, SLC66A1, SLC66A2, SLC67A1, SLC6A15, SLC6A18, SLC6A19, SLC6A3, SLC8A1, SLC9A3, SLC9D1, SLCO2A1, SLCO3A1, SLCO4A1, SLIT3, SLURP1, SLX4IP, SMAD2, SMARCA2, SMARCC1, SMIM2, SNAP25, SNAPC4, SNCG, SNED1, SNRK, SNTG1, SNX8, SOCS6, SOX11, SOX18, SOX8, SOX9, SP1, SPACA6, SPART, SPATA20, SPATA24, SPATA31E1, SPATC1, SPATC1L, SPDEF, SPECC1, SPI1, SPOCK3, SPON2, SPOUT1, SPPL2B, SPRN, SPSB1, SPSB4, SPTBN5, SPTLC3, SQOR, SQSTM1, SRBD1, SRMS, SRPRB, SRRM2, SSBP4, SSC5D, SSH3, SSNA1, SSTR4, SSTR5, SSU72, STAB1, STARD10, STARD13, STIMATE-MUSTN1, STK11, STK25, STK3, STK33, STK40, STMN3, STON1, STON1-GTF2A1L, STOX1, STPG2, STPG3, STXBP5L, SUPT5H, SUSD6, SYCP2, SYN3, SYNGAP1, SYNGR3, SYT9, SYTL1, TACC2, TACC3, TAF4, TAFA2, TAFA5, TBC1D10C, TBC1D13, TBL3, TBX10, TBX3, TBXA2R, TCEA2, TCERG1L, TCF15, TCF7, TCF7L2, TCIRG1, TECPR2, TEDC1, TEKTIP1, TELO2, TEX22, TEX264, TEX44, THEM6, THEMIS2, THNSL2, THOC7, THSD4, TIAM1, TIGD5, TIMM21, TIPE3, TJP1, TJP3, TKT, TLE3, TLN1, TLR9, TM9SF3, TMC4, TMEM106A, TMEM108, TMEM114, TMEM115, TMEM121, TMEM132C, TMEM132D, TMEM134, TMEM141, TMEM175, TMEM179, TMEM184A, TMEM190, TMEM201, TMEM203, TMEM204, TMEM210, TMEM222, TMEM234, TMEM239, TMEM240, TMEM255B, TMEM256, TMEM259, TMEM266, TMEM278, TMEM52, TMEM80, TMEM82, TMIE, TMLHE, TMPRSS11E, TMTC2, TMTC4, TMX4, TNC, TNFRSF14, TNFRSF6B, TNFSF13B, TNK2, TNKS, TNNI3, TNNT1, TNNT3, TNRC18, TONSL, TOP3A, TOR2A, TOR4A, TOX3, TPD52L2, TPGS1, TPPP, TPRN, TPSG1, TRABD, TRAF2, TRAF7, TRAIP, TRAK1, TRIM54, TRMT61A, TRPM5, TRPT1, TSC2, TSEN34, TSHR, TSHZ1, TSHZ3, TSNARE1, TSPAN14, TSPEAR, TSSC4, TTC16, TTC27, TTC6, TTC7B, TTC9C, TTYH2, TTYH3, TUBB3, TUBB4B, TVP23C-CDRT4, TWF2, TXLNA, TXLNB, U2AF2, UAP1L1, UBA7, UBE2I, UBE2J2, UBE2Q2, UBE2U, UCKL1, UCN, UCP2, ULK1, UNC13A, UNC5A, UNC5B, UNC5D, UNCX, UNKL, UQCC4, UQCC5, URGCP, URGCP-MRPS24, URI1, URM1, USP14, USP19, USP40, USP7, UVSSA, VAC14, VAMP2, VANGL1, VAPA, VAPB, VARS1, VAV2, VEGFB, VPS13A, VPS28, VPS37B, VSIG10, VSTM1, VWA1, VWA5B2, VWA7, WDPCP, WDR18, WDR24, WDR25, WDR27, WDR6, WDR97, WFIKKN1, WIPI2, WIZ, WNK1, WNT11, WNT7B, WNT9A, WRAP73, WRN, WSB2, WSCD1, WWOX, XIRP1, XKR4, XYLT1, YAP1, YJU2B, YTHDF1, ZAN, ZBTB14, ZBTB17, ZBTB42, ZBTB46, ZBTB48, ZBTB7A, ZC3H12C, ZC3H3, ZDHHC12, ZDHHC4, ZER1, ZFAND3, ZFHX3, ZFP14, ZFP41, ZFPM1, ZFTA, ZFTRAF1, ZFYVE28, ZGPAT, ZMIZ1, ZMIZ2, ZMYND10, ZMYND8, ZNF14, ZNF177, ZNF18, ZNF254, ZNF257, ZNF317, ZNF385D, ZNF469, ZNF512B, ZNF516, ZNF559-ZNF177, ZNF568, ZNF580, ZNF581, ZNF595, ZNF609, ZNF628, ZNF653, ZNF701, ZNF704, ZNF713, ZNF718, ZNF737, ZNF79, ZNF853, ZNF875, ZNFX1, ZNRD2, ZP4, ZSCAN5A, ZSWIM9
Column: pone.0220617.s011.xlsx-Candidates_standard-Unnamed_2
Caption: **S5 Table**  Summary of disease-associated candidate genes and CNVs identified using standard analysis criteria.(XLSX)  Click here for additional data file

Genes (119): ACAP3, AFDN, ANKS1B, ANTKMT, APC2, ARHGAP39, B3GALT6, BOP1, BTNL8, C19orf25, C1QTNF12, C8orf82, CARD9, CBARP, CCDC78, CENPQ, CFH, CIAO3, CIMIP2A, CPTP, CYSRT1, DGAT1, DLG2, DMBT1, DNLZ, DVL1, ERBB4, ERICH1, EXD3, FBXL16, FCGBP, FGFR3, FNDC10, FOXH1, FRMPD2, GPSM1, GPT, GRID1, GSDMD, HAGHL, HSF1, INTS11, JMJD8, KCND2, KIF26B, KIFC2, LMNTD2, LRRC14, LRRC24, LRRC56, MCRIP2, METRN, METTL26, MIB2, MMP23B, MMUT, MORN1, MROH6, MUC5AC, MXRA8, NDOR1, NELFB, NKAIN2, NRARP, NRG3, OPN1LW, PCSK4, PHRF1, PLEC, PPP1R16A, PRH1, PRH1-TAS2R14, PSD3, PUSL1, QSOX2, RAB40C, RABGAP1L, RASSF7, RECQL4, REEP6, RHBDL1, RHOT2, RNF208, RNF224, SCNN1D, SCRT1, SDF4, SKI, SLC2A14, SLC33A2, SLC34A3, SLC35F2, SNAPC4, STK11, STPG3, STUB1, TAS1R3, TAS2R46, TEX28, TMPRSS11E, TNXB, TONSL, TOR4A, TUBB4B, TUSC3, UBE2J2, UNCX, VSTM1, WDR24, WDR36, WDR90, WFIKKN1, WWOX, ZFTRAF1, ZNF385B, ZNF595, ZNF718, ZNF736, ZNF737
Column: pone.0220617.s008.xlsx-Table_S2_csv-Unnamed_1
Caption: (**S2 Table**)  Summary of rare candidate CNVs and their affected genes identified using stringent analysis criteria.(XLSX)  Click here for additional data file

Genes (10): AGRN, CHPT1, DOCK1, DVL1, HLA-DQB1, MTNR1A, NOTCH1, PHPT1, SGMS1, TMLHE
Column: pone.0220617.s012.xlsx-KEGG-Genes
Caption: **S6 Table**  Gene ontology enrichment analysis of common candidate CNV-affected genes identified using standard analysis criteria.(XLSX)  Click here for additional data file

Paper: PMC6690579
